Paper: PMC13812284
Source: Rummagene, which extracts columns of genes from supplementary tables. Genes are given as human symbols even where the study used another organism, and not in the table's order.

Column: Table2.xlsx-All_Correlations-Gene
Genes (55): A4GALT, CCR1, CYP19A1, H2BC21, IFITM3, QPRT, IL4I1, SEMA4A, FAP, H2AC6, TNS1, NMB, ABTB2, INAVA, NCF1, TBC1D17, IFI27, XYLT1, ALOX5AP, MAP1B, PLAU, SGCB, AXL, IFI44, SPOCK1, SIPA1L2, FRY, CYBB, S100A4, GPR68, TREM2, PFKFB4, H2BC8, RGS16, ISG15, H1-2, PARP9, KANK1, NCKAP1, FCER1G, TPX2, TSPAN15, GIMAP8, TGFBI, ZMYND8, H2BC4, CYTIP, LMO2, CD300LB, KLHL21, THBD, LMNB1, PHF19, NID1, PSAT1

Column: Table2.xlsx-Sig_P05_r08-Gene
Genes (54): H2AC6, LMNB1, IL4I1, SEMA4A, PLAU, PFKFB4, TREM2, IFI27, ZMYND8, IFI44, H2BC8, TSPAN15, RGS16, QPRT, ISG15, TNS1, PHF19, FAP, CYTIP, INAVA, A4GALT, ALOX5AP, AXL, PSAT1, NID1, GIMAP8, CYP19A1, GPR68, TGFBI, KANK1, IFITM3, SGCB, SIPA1L2, CD300LB, TBC1D17, NCF1, H2BC21, H1-2, TPX2, THBD, PARP9, XYLT1, H2BC4, NMB, MAP1B, KLHL21, CYBB, SPOCK1, S100A4, FRY, LMO2, FCER1G, CCR1, ABTB2

Column: Table3.xlsx-Correlation_FDR-CLEC5A; Table3.xlsx-Significant_Pairs-CLEC5A
Genes (307): INAVA, ADGRA2, MYO1G, NPTX1, SPOCK1, ABTB2, MAD2L1, CENPM, CD300LB, NMB, OLR1, UBA7, XRCC2, FYB1, SGIP1, MX1, NCAPG, PTPN14, TPX2, FLRT2, FBP1, H2BC26, RGS16, DTL, CXCL14, GOLGA6B, A4GALT, CENPK, CHST6, H1-2, NUF2, RFC3, CHAF1A, IFITM1, NID1, SH2D3C, ARMH1, SHCBP1, CCDC27, TBC1D17, ITGA11, AK8, ALOX5, GPX1, CYSLTR1, HSD11B1, KIF18A, CCL2, CDKN1C, SPTBN4, BIN1, MAP2, LAIR1, ARPIN, CAMK4, EPSTI1, ESCO2, NRCAM, KNL1, RDH12, RAD51AP1, ACTL10, ANLN, LRRC25, MGAT3, GAPT, H2AC6, TNS1, NRSN1, RRM2, MYO1A, TSPAN15, KIF2C, ZNF483, TLCD3B, PLA2G7, FRMD4A, PALLD, AMN, ISG15, STAP1, ZDBF2, SEMA4A, XYLT1, DDIT4L, GTSE1, PHF19, ARAP2, KLHL21, SEPTIN10, ZNF536, PSRC1, NKD1, NCKAP1, LGI2, GIMAP8, H2BC4, TNNC2, AURKB, FGFR3, TRPM2, NATD1, SMAD3, ASNS, TRPM8, CLEC5A, TICRR, ITGAD, FAP, TIFAB, PFKFB4, PLAU, ZNF519, TREM2, TMOD1, ECRG4, GPR183, CRYBG1, H1-4, SMTNL1, MUC5AC, CENPI, PDK4, IMPA2, H4C14, ITGA2, PLK4, TRIM22, ANGPTL6, RASAL1, ZWINT, ZNF33B, TM4SF1, CDC45, ZC3H12D, SORL1, CEP128, ST6GALNAC3, RSAD2, IRF4, MCM10, CEP55, VSIG4, ATP8B1, TREML1, PKMYT1, OAS3, LPAR5, KIFC1, OSM, TMEM17, ALOX5AP, FCER1G, ZDHHC23, SKA3, ASF1B, MAP7D2, QPRT, OAS2, BICDL1, RUMY4, CCNB1, PAK5, AHNAK2, TSPAN9, CR1, GRAMD1C, SGCB, BUB1B, TCP11L2, TTK, H4C8, GLDN, THBS2, IFI27, CYP2A7, PMFBP1, HFE, FANCD2, RUMY3, CYTIP, MX2, TOP2A, CCR1, ENTPD1, OSBPL6, MAP1B, TUFT1, CCDC34, ADM2, ZNF385D, H2BC6, SIGLEC9, ISM1, H2BC18, SIPA1L2, IFITM3, FOXM1, S100A4, MNDA, H2AC25, TGFBI, CDA, MLXIPL, FRY, GCNT4, LIMS4, P2RY6, ORC6, ATP10A, MCM8, CYP19A1, CHAC1, CADM2, ANKRD35, CD247, KANK4, SPON1, SASH3, SIGLEC7, MYO5B, FDXR, TRIM7, KANK1, DHRS3, NCF1, STEAP2, GPR68, SLC25A48, BCAS1, SEMA6C, C3AR1, CYBB, CRYBB1, OAS1, H2BC8, CACNG5, GOT1, CSF2, CMPK2, TEKT3, OASL, GRAP, WNT5B, PDPN, PHGDH, ZMYND8, ZNF618, RGS13, LMO2, CA12, AXL, KIRREL1, RGS8, CATSPERG, G0S2, BUB1, HSH2D, PARP9, CIP2A, H4C5, CENPF, NR5A2, LMNB1, IFI44, CXCR5, IL4I1, ATP8B4, GGN, KIF15, HEATR9, FANK1, HMMR, TDRD6, CDCA2, XAF1, BRCA1, CYGB, FBXO39, BRIP1, PRR11, MST1R, CDK1, HELLS, PSAT1, C9orf153, EREG, FCGR2B, FANCB, H2BC21, THBD, ICOSLG, CKAP2L, GPC5, FGD4, CDCA5, MELK, SIGLEC1, APOA2, H2AC18, H2AC15, KIF20B, MYBL2, CENPE, ACKR3, NT5DC4, APBB1IP
